Paper: PMC4058191
Source: Rummagene, which extracts columns of genes from supplementary tables. Genes are given as human symbols even where the study used another organism, and not in the table's order.

Column: IJG2014-870597.pdf-2-Gene
Genes (6): IL23R IL10 IL4 IL13 IL12B IL15
